Source: Rummagene, which extracts columns of genes from supplementary tables. Genes are given as human symbols even where the study used another organism, and not in the table's order.

Genes (5): C3, C4A, C5, C6, C7
Column: jkns-2020-0252.nxml--Unnamed_0
Caption: supine position CT group (p<0.05). The success rate for each level is given in **Table 4**  Success rate for each cervical segment and Mann-Whitney U test for screw malposition between the groupsSupine groupC3C4C5C6C7

Paper: PMC7969039
